Source: Rummagene, which extracts columns of genes from supplementary tables. Genes are given as human symbols even where the study used another organism, and not in the table's order.

Genes (14): BLTP1 CLEC16A IL22 IL6R INPP5D KIF3A MICB OVOL1 PGS1 PPP2R3C PRR5L STAT3 TRAF3 ZNF365
Column: main.nxml--Nearest_Genes
Caption: the index SNP, and for 10 loci, the closest gene did not score best (**Table 1**)  Genes Prioritized at Atopic Dermatitis GWAS LociCRCT1/LCE3EIL-6RCD207/VAX2IL-18R1/IL-18RAPINPP5DKIAA1109IL-7R/CAPSLTH2LCRRKIF3ASTAT3MICBMIR5708/ZBTB10IL2RA/IL15RAZNF365PRR5LOVOL1C11orf30/LRRC32–/ETS1IL22PPP2R3CTRAF3CLEC16APGS1ADAMTS10/ACTL9RTEL1/TNFRSF6B

Genes (17): AMN ATG16L1 BBS12 CLEC4F DNAH17 FLII HLA-DQB1 IRF1 LIME1 PRORP RBM17 RPTN SLC22A5 SPEF2 TPD52 TRAF6 UBE2Q1
Column: main.nxml--Second-Ranked_Gene

Genes (24): ADAR APLP2 ARFRP1 CDC42BPB COMMD9 CRNN CSNK2B EFEMP2 EGR2 IFNG IL33R MAP2K7 PAG1 PDLIM4 PFKFB3 RAB5C RAD50 RMI2 SOCS3 SRP54 THAP12 TRPC3 UGT3A2 VAX2
Column: main.nxml--Third-Ranked_Gene

Genes (17): CLDN1 CRLF2 DSG1 FCER1A FCER1G FLG FLG2 IFNGR1 IL31 IL4 IVL SPINK5 SPRR3 STAT6 TLR2 TMEM79 TSLP
Column: mmc2.xlsx-Table_S1-Table_S1
Caption: Supplementary Data Table 1,3,4

Genes (72): ACER3 ARFRP1 BAG6 BBS12 C4A CAVIN1 CCNI2 CD207 CLEC16A CRNN CSNK2B DEXI EFEMP2 EHMT2 EMSY ETS1 FAM177A1 FLG GMEB2 HLA-B HLA-DQA1 HLA-DQA2 HSPA1B HSPA1L IFNG IL18R1 IL18RAP IL2RA IL6R ILF2 INPP5D IRF1 IVL KAT5 KHDC4 KIF3A LCE1E LIME1 LRRC32 MAP2K7 MICB NELFE OVOL1 P4HA2 PDLIM4 PGS1 PPP2R3C PRORP PRR5L PRRC2A PSMA6 RAD50 RBBP8NL RBM17 RNASEH2C S100A11 S100A12 SIPA1 SLC22A4 SLC22A5 SLC2A4RG SPRR1B SPRR2D STAT3 STMN3 TGM3 TNFRSF6B TRAF3 TRAF6 TRPC3 UCKL1 ZBTB10
Column: mmc2.xlsx-Table_S3-Gene
Caption: Supplementary Data Table 1,3,4

Genes (16): ARFRP1 FAM177A1 FKBPL FLG IL18RAP IL33R KIF3A LIME1 OVOL1 PPP2R3C PRORP PRRC2A RPRD2 RTEL1 STMN3 TARS2
Column: mmc2.xlsx-Table_S4-probeID
Caption: Supplementary Data Table 1,3,4

Genes (17): ARFRP1 FAM177A1 FKBPL FLG IL18RAP IL33R KIF3A LIME1 MRPS21 OVOL1 PPP2R3C PRORP PRRC2A RPRD2 RTEL1 STMN3 TARS2
Column: mmc2.xlsx-Table_S4-Gene
Caption: Supplementary Data Table 1,3,4

Paper: PMC8592116
